Paper: PMC10797792
Source: Rummagene, which extracts columns of genes from supplementary tables. Genes are given as human symbols even where the study used another organism, and not in the table's order.

Column: 12885_2024_11849_MOESM1_ESM.docx-0-Gene
Genes (9): BRCA1 MLH1 BRAF PMS2 KRAS BRCA2 POLD1 RNF43 MSH3
